Paper: PMC9280244
Source: Rummagene, which extracts columns of genes from supplementary tables. Genes are given as human symbols even where the study used another organism, and not in the table's order.

Column: main.nxml--logFC
Caption: functional analysis with an underlying assumption that they have a critical role in hypercholesterolemia (**Table 1**)  The top ten DEGs (FC > 1.5) of two FH datasets (GSE6088 and GSE13985)3.26SH3BGRL2OSMRGS13RIMS2KDM5DVCANRPS4Y11.490431TUBB2AIGHDMALAT1COX7BAKR1C3XKRSBN1L
Genes (12): AKR1C3 COX7B KDM5D OSM RGS13 RIMS2 RPS4Y1 RSBN1L SH3BGRL2 TUBB2A VCAN XK
